Gene lists read by software from the paper's tables and supplementary files (Rummagene). Names were converted to human gene symbols, whatever the organism studied; row order is not kept.

Genes (55): SOCS3 CXCL2 TLR1 CCR2 ICAM1 IL6 LILRB2 SPI1 TREM1 FCGR2A TNFRSF1A LY96 CD163 FCGR3A IL1RN CXCL3 CXCL8 IL1A TYROBP CCL7 CD33 IL7R ITGB2 TNFAIP3 CD4 FCER1G IL15 CLEC7A CXCL6 CCL8 CCL2 CD40 CXCL5 CCL5 CCL20 TNFRSF1B PLEK CEBPB C1QB IL4R CD44 NOD2 CD53 C1QA RELB IL1B CSF3 IL2RA CXCL1 CASP1 TLR2 IL1R1 IL10 PTGS2 LY86
Column: 12864_2023_9674_MOESM3_ESM.xlsx-Fig_4E-display_name; 12864_2023_9674_MOESM3_ESM.xlsx-Fig_4E-query_term
Caption: a high level in GBM cell lines across many cancer types (Fig. 2C, Fig. **S3**)  Supplementary Material 3

Genes (10): CCL2 IL1A CXCL8 TLR2 IL1B CXCL1 CD4 IL6 CXCL2 IL10
Column: 12864_2023_9674_MOESM3_ESM.xlsx-Fig_4F-H-display_name; 12864_2023_9674_MOESM3_ESM.xlsx-Fig_4F-H-name; 12864_2023_9674_MOESM3_ESM.xlsx-Fig_4F-H-query_term; 12864_2023_9674_MOESM3_ESM.xlsx-Fig_4F-H-shared_name; 12864_2023_9674_MOESM3_ESM.xlsx-Fig_S5D-Type
Caption: a high level in GBM cell lines across many cancer types (Fig. 2C, Fig. **S3**)  Supplementary Material 3

Genes (423): ANXA2 IL10 BOP1 IL1RN GNA15 IL1B GLIPR1 SPSB4 NOD2 RGS18 SOD2 CLDN23 SASH3 LCP2 GZMA SAMSN1 ATP8B4 STOM GPR160 NPC2 TMEM106A TNFAIP8 GPR84 SCIN ST8SIA4 LAPTM5 PTPN2 IL7R ZNF775 GPS1 CDC25A CYBA FCGBP ALOX5 IBSP BCL2A1 CD86 TNFRSF1B CCR5 EMB THBS1 FAM222A PDPN IFITM2 LGALS12 CFB PSTPIP1 SAMD1 IL21R IL1R1 ICAM1 HK3 ELF3 ACAP3 SPI1 CTSS P2RY6 ARVCF CD300A MCEMP1 IL32 ADGRA1 ITGB2 GPSM1 OSM TIMP1 HCST GPR173 MS4A4A HDAC5 RAC2 RNASE6 F13A1 COXFA4L3 C5AR2 MYCN SRGN BATF LILRB2 KIAA1549 C1orf162 ZNF704 S100A8 NCF2 CXCL8 GLCCI1 CTSB HP PYCARD ARHGEF7 IL6 CHI3L1 SAA1 SLPI NFKBIZ CCL8 LPXN GIT1 PTX3 CCL7 HSD11B1 SERPINB1 ARHGAP33 ZC3H12A LILRB1 ARHGEF9 TWNK CYTIP CFI CATSPER1 RNF220 RNASE2 RBM47 HFE STX11 CD33 CD7 B4GALT1 MAST1 PRR13 PATZ1 LAIR1 TYMP C1S DUSP23 RDH10 GPR183 HLA-DMA APOBEC3C MSL1 ANXA4 S100A11 HLA-DRB1 NNMT CREG1 AKAP8L RRAS SEC61A2 MEI1 HSD3B7 MAFB ABCC3 LYN CLEC5A CLIC1 PARVG SOX8 TYROBP GPR171 CD44 TRIM62 RCOR2 DPF1 DLL1 APBB2 PTGS2 CEBPB LY86 RARRES1 CCL20 FCGR2B GLRX SLC39A8 SIGLEC7 CD40 SBK1 AIF1 FCAR AQP9 CARD16 CXCL1 ZNF821 TLR2 S100A10 UGCG KIF22 CCR1 CCL26 MYO1G HLA-DRA OSCAR SYTL2 C1QC PI3 SHF SAT1 RAB27A C1QA IER3 ARL11 CSNK1E FOXO6 GPR132 PLAAT4 CXCL3 ARHGDIB LRG1 PLTP ADTRP RHOG KAT7 ADAM22 NAT1 ALOX5AP MLKL ZNF48 FAM171A2 HLA-DMB SLC11A1 PLK3 LRRC25 VAMP5 IL15 RELB CLEC2B MMP19 IL1A CD300E ARHGAP9 PIK3AP1 TREM1 SAPCD2 MEX3A PLB1 CTSC MAPT PLAUR CCL2 LINGO1 CLEC7A C3 CPQ HIP1R ACVR2B CNKSR2 TDO2 TNFAIP3 CTSZ GATAD2B APOBEC3G GMFG SQOR DENND2D CP LGALS1 MILR1 KYNU RNPS1 MBTD1 LPAR6 STAB1 SIGLEC9 RUNX2 SOCS3 MNDA PLEK2 C16orf54 HAMP MAP3K8 PIK3CG LRMDA TLR1 SNX20 GNG4 GAREM2 VDR IL4R TMEM97 ADGRE1 HAVCR2 MYL12A PLEK FLRT1 OSTF1 TRAP1 CCR2 CASP5 CD300H ADAP2 PTPRS CD4 OLIG2 CH25H PTPN7 RHOH TNFRSF1A TNFAIP2 CST7 ZNF74 LTF MS4A6A SLC66A3 TREML2 CD163 DSE CD59 SNRK SOX12 POLD4 CXCL2 COPZ2 RBKS CD53 TASL NCAM1 KRT7 CPD MARCO IL13RA1 S100A9 CSTA ANKRD13B ATP6V0E1 JAK3 GPSM3 BIRC3 RNF149 CD14 MSR1 BCL7A IL2RA CYTH4 VSIG4 ZDHHC22 C1QB CSF2RB LCP1 ZNF711 FCGR3A SERPINA1 BCL3 NAMPT PTPN6 FCGR1A CASP4 FAS FERMT3 XAB2 SLAMF8 CKB CASP1 LILRB3 SALL3 CTSL PTBP2 OR2I1 RNASE3 FYB1 CD300C S100A4 VENTX GPR65 VAV1 SAA2 RETN UBQLN4 PLEKHO2 RMND5A PODXL2 NCKAP1L ZNF34 CBX2 SLA DRAM1 C1RL ACP3 C1R PLAU LST1 ATP2B2 FPR1 GBGT1 MARCKSL1 CXCL5 FAH ZBTB8B LILRA5 ASGR2 WAS CXCL6 PHF11 THBD PDZK1IP1 BDKRB2 FAM177B LOX AKAP1 CSF3 HCK TNFSF14 SPINK1 FAM20A LIF DPYD PANK4 FCGR2A ZNF250 C5AR1 PLA2G2A RTKN CLCF1 CHD7 LY96 PTPN22 TIPE2 VAMP8 FPR2 FCER1G SPP1 CHI3L2 NCF4 NELFA TGFBI DOK3 AGAP3 DHX30 GAPT CCL5 CACNA2D4 TFAP4 IKBKE DIPK1B DISP3
Column: 12864_2023_9674_MOESM3_ESM.xlsx-Fig_S5A-C-Genes
Caption: a high level in GBM cell lines across many cancer types (Fig. 2C, Fig. **S3**)  Supplementary Material 3

Genes (8): HAVCR2 CD274 CTLA4 LAG3 PDCD1 PDCD1LG2 TIGIT SIGLEC15
Column: 12864_2023_9674_MOESM3_ESM.xlsx-Fig_6A-Unnamed_0
Caption: a high level in GBM cell lines across many cancer types (Fig. 2C, Fig. **S3**)  Supplementary Material 3

Genes (17): CD96 HAVCR2 NECTIN2 CD274 BTLA LAG3 TIGIT PDCD1 LGALS9 CSF1R IDO1 CTLA4 CD244 IL10 SIGLEC15 TGFBR1 PDCD1LG2
Column: 12864_2023_9674_MOESM3_ESM.xlsx-Fig_6B-Unnamed_1; 12864_2023_9674_MOESM3_ESM.xlsx-Fig_6B-Unnamed_8; 12864_2023_9674_MOESM3_ESM.xlsx-Fig_6B-Unnamed_15; 12864_2023_9674_MOESM3_ESM.xlsx-Fig_6B-Unnamed_22
Caption: a high level in GBM cell lines across many cancer types (Fig. 2C, Fig. **S3**)  Supplementary Material 3

Genes (331): CD53 OSCAR TYMP FAM20A RNASE2 CD33 CXCL2 HLA-DRA C3 GAPT FCAR PTPN6 CH25H PLK3 LILRB3 CYTIP ACP3 MEI1 GPR132 SLC11A1 PTPN22 NOD2 ABCC3 PLAUR GPR65 SPI1 ANXA4 CCR5 DENND2D LILRA5 PIK3CG C1RL ADTRP SOD2 HLA-DMB FCGR3A CLDN23 IL2RA IL1RN ADGRE1 LRG1 CST7 NFKBIZ FPR1 PTX3 RARRES1 GPR84 RHOG SAA2 COPZ2 JAK3 SAMSN1 APOBEC3C BDKRB2 CD163 C1QB POLD4 SAA1 CTSS C1QA RNASE6 HLA-DRB1 STAB1 MILR1 SPINK1 RGS18 LTF IL13RA1 FCER1G LAPTM5 SIGLEC7 PLEK TMEM106A ARHGAP9 BCL3 MARCO VSIG4 TDO2 DSE OSM CLCF1 CCL8 TNFAIP2 IL6 CTSL TIPE2 C16orf54 RAC2 LOX ZC3H12A CCL20 PLEK2 RRAS RHOH ARL11 CXCL6 CEBPB NCF2 HK3 HCK TLR1 ST8SIA4 MLKL ALOX5 SLAMF8 PI3 TASL SYTL2 FAM177B VENTX HFE CTSZ NCKAP1L CD14 IL7R IL1A NCF4 CASP1 SERPINA1 AIF1 ATP6V0E1 CPQ CACNA2D4 MMP19 IL1R1 PTPN2 SCIN LY86 TNFAIP8 MCEMP1 FAH PLAU LILRB1 LPAR6 OSTF1 WAS RAB27A BCL2A1 PLB1 CATSPER1 SPP1 SERPINB1 GMFG CYTH4 LPXN FERMT3 CLIC1 TGFBI CHI3L2 PTGS2 SASH3 UGCG GPR171 CFB CD59 PLTP C1QC CCR1 GLIPR1 CCL26 CXCL3 RNASE3 VDR LRRC25 IFITM2 NAT1 C5AR1 CD86 OR2I1 MAFB CLEC2B CCL7 CARD16 NPC2 BATF CP LCP2 COXFA4L3 CREG1 NAMPT CXCL8 SOCS3 TNFSF14 HSD11B1 AQP9 CPD MS4A4A STOM RETN HP RELB THBS1 CD7 CLEC5A IL4R TREM1 SLC39A8 MS4A6A THBD EMB CSF2RB VAV1 CD300E CD300A FYB1 IKBKE SNX20 PHF11 IL32 PARVG IL1B SLPI PLEKHO2 LGALS1 S100A4 C5AR2 CTSB LGALS12 PDZK1IP1 CASP4 FPR2 CYBA STX11 CCL2 MYO1G IER3 KYNU C1R APOBEC3G ATP8B4 PSTPIP1 ARHGDIB PTPN7 PYCARD TNFAIP3 SIGLEC9 CCR2 MYL12A LRMDA RUNX2 SQOR ASGR2 DPYD MAP3K8 S100A9 C1orf162 SRGN FCGR1A VAMP8 ICAM1 CFI IL15 CSTA CD4 CCL5 ITGB2 RBM47 FCGBP PLAAT4 LST1 RNF149 FCGR2A CASP5 GNA15 LYN TYROBP HAVCR2 KRT7 S100A11 TNFRSF1A PIK3AP1 S100A8 GBGT1 GPR160 MSR1 CD44 TREML2 GZMA TNFRSF1B CLEC7A CD40 VAMP5 MNDA ADAP2 HSD3B7 PLA2G2A RDH10 RBKS DUSP23 LCP1 SLC66A3 CSF3 ANXA2 SAT1 TIMP1 CD300C LILRB2 CTSC IBSP LY96 P2RY6 HLA-DMA CXCL1 FCGR2B C1S HCST ALOX5AP PRR13 S100A10 GLRX ELF3 BIRC3 DRAM1 DOK3 CHI3L1 TLR2 GPSM3 IL10 CD300H LAIR1 SLA CXCL5 B4GALT1 NNMT LIF F13A1 PDPN GPR183 HAMP FAS IL21R
Column: 12864_2023_9674_MOESM2_ESM.csv--Genes
Caption: with normal brain tissue, as shown in datasets of GSE116520 (Fig. 1E-F), GSE104267 (Fig. **S2**)  Supplementary Material 2

Paper: PMC10698956
